Paper: PMC13529934
Source: Rummagene, which extracts columns of genes from supplementary tables. Genes are given as human symbols even where the study used another organism, and not in the table's order.

Column: v1.xml-TABLE_1-Group
Genes (5): GPANK1 MSH5 BAG6 C6orf47 CLIC1
